Paper: PMC6383406
Gene lists read by software from the paper's tables and supplementary files (Rummagene). Names were converted to human gene symbols, whatever the organism studied; row order is not kept.

Column: OMCL2019-1763589.nxml--Gene
Caption: of the target mRNAs were designed by Primer Premier 6.0 and are shown in **Table 1**  Gene-target primers used in real-time PCRβ-Actingpr84DAGRAFPKCMAPK3MPOCaspase 8CYLD
Genes (6): MPO, PRRT2, CYLD, MAPK3, ZHX2, DAG1
